Source: Rummagene, which extracts columns of genes from supplementary tables. Genes are given as human symbols even where the study used another organism, and not in the table's order.

Genes (16): KDELR2 CRTAP BMP1 TENT5A IFITM5 SPARC FKBP10 CREB3L1 SERPINH1 MESD SERPINF1 MBTPS2 PPIB WNT1 TMEM38B SP7
Column: ijms-24-09416.pdf-0-Unnamed_1

Paper: PMC10253769
